Source: Rummagene, which extracts columns of genes from supplementary tables. Genes are given as human symbols even where the study used another organism, and not in the table's order.

Genes (9): C2 C3 CD82 CKLF NUCLEOLIN PLAC8 POLR3G SUPT20H TBL1XR1
Column: diagnostics-13-01733.nxml--Symbols
Caption: group’s characteristics. These values were computed using Equation (9), and the table was created. **Table 2**  Weights of Interactive VisualizationC1C2C3C11C12C13C14C15C21C22C23C24C31C32C33

Paper: PMC10217451
